Gene lists read by software from the paper's tables and supplementary files (Rummagene). Names were converted to human gene symbols, whatever the organism studied; row order is not kept.

Genes (60): TLR6, CLEC7A, MEFV, TLR4, CARD9, IL1R2, EZH2, CD6, EXTL3, APPL1, TNF, IL17RC, ALOX5, TICAM1, EPHB2, CUEDC2, TICAM2, GPSM3, PLD3, IL17D, MACIR, KPNA6, SIRPA, PSG9, ABCD1, PER1, GBP5, MYD88, PLD4, NOD2, NLRP7, TLR3, IL17B, BAP1, TREM2, MAPK14, ADCY7, MAPK9, APPL2, NLRC3, PPARA, F2, NOS2, SPINK7, ABCD2, IL17F, IL6, ZC3H12A, PLA2G3, IL17RA, IL17A, PYCARD, LILRB4, CHID1, PDCD4, PLA2G10, LEP, APOD, HIF1A, STAT3
Column: 41419_2025_7915_MOESM2_ESM.xlsx-Table_S6-Table_S6_Four_inflammatory_state-associated_gene_sets_downloaded_from_the_Molecular_Signatures_Database

Genes (29): HLA-DRA, PDGFA, IL10, IL3, HLA-DRB1, CSF3, CD4, IL13, IFNA1, CSF1, TGFB1, IFNG, IL5, HLA-DRB5, IL7, TGFB2, IL15, TNF, IL2, HLA-DRB3, TGFB3, IFNB1, IL6, IL1A, IL4, CSF2, HLA-DRB4, IL11, CXCL8
Column: 41419_2025_7915_MOESM2_ESM.xlsx-Table_S6-Unnamed_1

Genes (27): TNF, CREB3L3, IL6ST, PTGER3, OSMR, ALOX5AP, OSM, FFAR3, CNR1, BTK, IL6, HLA-E, IL1B, C2CD4B, PTGS2, C2CD4A, FFAR2, NPY5R, TNFSF11, PIK3CG, PARK7, C3, TNFRSF11A, ADAM8, CCR7, ZP3, FCGR1A
Column: 41419_2025_7915_MOESM2_ESM.xlsx-Table_S6-Unnamed_2

Genes (44): TRIM31, NLRP3, PPP2CA, PYCARD, CARD8, GBP5, GBP2, TLR6, BTK, NLRC3, PYDC5, USP50, MAPK8, PLCG2, BRCC3, MEFV, CSNK1A1, SIRT2, NLRP2B, NLRP1, STMP1, MAVS, MYD88, NLRP6, CD36, PYDC2, MARK4, ZDHHC12, PRKD1, ATAT1, NEK7, TREM2, FBXL2, CPTP, TLR4, KCNJ8, DHX33, DDX3X, EIF2AK2, PYDC1, HSPA8, PTPN22, TRIM11, IRGM
Column: 41419_2025_7915_MOESM2_ESM.xlsx-Table_S6-Unnamed_3

Genes (417): UBE2Z, SP140L, MOCOS, SLC15A3, TRAM1, TNFAIP2, PLOD2, JUNB, LRRC25, HSD11B1, NFKBIZ, POLD4, VPS37C, GLRX, NDRG1, SOD2, ZC3H12A, STX3, GZMB, MPZL3, P4HA2, CXCL8, PSD4, GBP2, LARP1B, CYTIP, SERPINB1, ATF5, DYNLT3, TREM1, ADRM1, PADI2, IL1A, PTPN7, MTRR, MMP7, SAMD9L, F13A1, TBX19, CAPG, RAB11FIP5, SPACA3, THEMIS2, PDIA3, COXFA4L3, CAPNS2, MBD2, KCTD11, NFKB1, DYRK3, CD300C, CHI3L1, ELF3, SIGLEC5, NCF1, TUT7, CSF3, BHLHE40, CD83, KRTAP5-9, IFNLR1, RELT, LSP1, MCL1, JUN, LAMP3, PILRA, ARRDC3, KLHDC7B, CCL3, TYROBP, TOR4A, PRR13, CCR5, TLCD2, ADAM8, OSER1, DRAM1, DYTN, SLC49A3, CCL2, SRGN, ELL2, ATL3, SQSTM1, MTHFD1L, CARD16, CFLAR, DOK3, RELB, FUCA1, TYMP, DNTTIP2, SERPINA1, GBP5, TNFSF15, IQGAP1, CXCL2, FAS, C5AR1, LAPTM5, CSTB, TNIP1, SLC15A4, DENND2D, FOLR3, CD164, ANKK1, MOB1A, VMO1, CD14, ANKRD37, MET, RDH10, STK40, ZNF267, ADGRE3, MARCO, CBLC, SIGLEC9, LILRB3, LY96, KRT17, LYZ, RNF6, LIPN, CD226, CACNA2D4, COL8A1, IL10, SNX9, NPC2, MAPKAPK3, KLF4, RBM47, CCL23, EIF2S2, DNAJC21, BIRC3, DDIT4L, CD300LF, SGK1, PIERCE1, TLR2, RENBP, RIPK3, ALOX5, FAM76A, ABITRAM, PCK2, STX11, DPYD, ADPRH, HK3, CHRDL2, PTPN22, CTSB, ERN1, MROH9, CR1, DNAJC25, BCL2A1, UTP3, PTPN2, TTC12, RAC2, SP100, GPRIN3, DDX60, DNAJB1, QPCTL, SAT1, GPR132, MOB3C, LOX, CTSL, ATP6V0D2, PTPRC, SYTL3, WARS1, MYO1G, TMEM106A, KLF5, LMNTD2, CASP1, CD2AP, FCGR2B, CHI3L2, PLAUR, STXBP2, COQ10B, EGR1, MT1H, CREG1, CXCL5, NFKBIE, SYNGR2, GOLGA8O, AGFG1, PTGS2, OR2I1, CCL20, CD300E, CCDC200, TCIM, NABP1, FAM110C, FLOT1, TFPI2, AHNAK2, CTSS, SQOR, TAF4B, FERMT3, SNIP1, DDX60L, TMEM270, TSLP, TREML2, RNASE2, UAP1, KIF16B, PIM1, ALG2, CD44, C1RL, DUSP3, HIPK3, HMGCL, TMEM70, MRGPRX3, TNFAIP3, CLDN23, EGR2, DNAJC3, OSCAR, EML2, KCNK15, SLC39A8, NLRP12, WTAP, CCR7, NINJ1, GLIPR1, CTF1, CD300LB, FCGR2A, IFNB1, NAMPT, PLEK, INHBA, CCL7, MMP3, RNASET2, NFKBIA, HSPA9, ZBTB7C, VAMP8, S100A10, PTP4A2, FBXO32, FCGR2C, IFI30, CLEC2B, SAMSN1, PTX3, CIMAP3, MAN1A1, TACSTD2, CSF1, BIN3, VAMP3, GCSAM, NFE2L2, C1orf162, CDCP1, TIPARP, TP53RK, CHCHD7, KYNU, AFP, CTSZ, SERPINB2, IDO1, IRF5, ANXA4, CEP112, RNF19A, ITGAM, CLEC5A, GCNT1, SOCS3, PIGA, KRT75, TSPAN19, MMP1, IL1B, NCF2, C4orf54, DUSP1, CP, FCER1G, LILRA5, LILRA6, TRPV4, PDCD1LG2, ITGB2, LAIR1, CEBPB, DCDC2, IRF1, SDC4, FLII, TLR6, GPAT3, CATSPER1, TXNDC11, ETV3L, UNC93B1, MSR1, IL4I1, CCDC194, PNRC1, CCL3L1, CYP27A1, LGALS7B, AMPD3, LCP1, CITED2, ANXA1, ITGAX, CLCF1, SKAP2, CCR1, ZBTB7B, MTTP, KMO, UGCG, PLK3, CXCL16, FCAR, OSM, FPR2, TMPRSS4, ICAM1, TNFSF14, PPP1R15A, CLINT1, IL36B, CXCL3, B4GALT1, FBP1, STX4, IL15RA, ARHGAP45, IER3, RNASE3, PTPN1, NIBAN1, REXO2, ALOX5AP, SPP1, RASSF7, RGS2, SLC11A1, VDR, ALDH3B1, PKM, CCNA1, HK2, NFKBID, CCDC59, SIGLEC7, CCDC71L, IL1RN, RBIS, GPR84, GSAP, IL15, HSPA6, CAST, CTSC, FYRD1, SNX20, SLC10A3, SLPI, ETF1, CD86, SRPRA, ADH4, C3, PLP2, SPOCD1, AQP9, LIF, KIRREL2, PI3, GPR183, CYSTM1, GEM, PNLIPRP3, GCLM, SLFN5, CDKN1A, ZNF600, ZDHHC5, UBC, CCL8, ERO1A, CHMP4B, TMEM102, RCAN3, MAPK13, UMAD1, CLEC7A, RASGEF1B, ATF3
Column: 41419_2025_7915_MOESM2_ESM.xlsx-Table_S8-Table_S8_The_list_of_genes_positively_associated_with_SASP_score_elevation_in_IDH_wt_glioma_samples_TCGA_CGGA325_CGGA693_and_Gravendeel_datasets

Genes (511): FAM20C, CAP1, ASGR2, BCL2A1, HAMP, RGS19, KCNJ15, TMBIM1, PYCARD, GBGT1, S100A8, CD93, VAMP5, SIGLEC10, CLEC7A, TPM3, TAGLN, CALHM2, NCF1, RAB20, FAM20A, PRXL2C, RDH10, C1R, SP100, FLVCR2, IFI30, ADAM12, BACE2, VMP1, SCIMP, GPR160, LACTB, TNFRSF10D, MYO1G, CD70, DENND2D, FCGR2B, TPM4, VENTX, B2M, CCL20, IBSP, TES, M6PR, CCR2, FCGR2A, PROS1, CALR, CD14, SAA2, LGALS3, SAT1, CD300A, CTSB, VAMP8, MRC1, CHI3L2, LILRB3, TIPE2, CACNA2D4, GLMP, IL4R, HCLS1, RUNX1, SASH3, FCER1G, ARPC1B, C1RL, NRP1, HCK, HCST, SLC16A3, C1S, PLP2, MAN2B1, DOK2, HMOX1, GIMAP4, FCGBP, DNAJB1, NTAN1, MAP3K8, TICAM2, LAPTM5, LCP2, RPS6KA1, FOSL1, CDKN1A, GAPT, SSR3, C1orf162, ARHGAP18, PTGER4, CSF2RB, CTSL, NCKAP1L, CATSPER1, ALOX5, ARPC5, DPYD, PRSS23, SLC7A7, PLBD1, P4HA3, LOX, ARHGAP15, MCUB, SIGLEC9, HSPA5, SH2B3, MYD88, GNS, SLC50A1, ABCC3, HRH1, CTSZ, XBP1, TMEM255B, LILRB2, LRRC25, CAPZA1, PLEK, ICAM1, B4GALT1, VDR, S100A10, PLK3, OSMR, TMEM37, COL6A3, CXCR4, MS4A6A, LDHA, SLC66A3, RNASE6, CD68, GNG10, C1QA, ADAM8, VSIG4, HEXA, CST7, IFITM2, TMEM106A, DOK3, RPN1, SLC10A3, OSM, GLB1, PLAU, CCL7, ARID5A, IGFBP7, TRPV2, RNF144B, ST14, SH2D2A, CLEC5A, CASP1, GPSM3, C5AR1, ATP6V0E1, CFLAR, EMP3, COXFA4L3, STX11, IL1B, NLRC4, KCNK6, SPP1, CD1D, IKBKE, FCGRT, F13A1, MGAT1, SPI1, ST8SIA4, SCPEP1, SLC67A1, PTX3, ITK, AQP9, C16orf54, DERL2, PLEK2, CASP4, COL1A1, CD48, SERPING1, REXO2, MS4A7, CLIC4, C1QC, OSTC, CCR1, GPR84, IL1RN, S100A11, CXCL16, CYBA, ZC3H12A, PPP1R18, BIRC3, CD164, PRF1, LAPTM4A, HAVCR2, SRGN, LCP1, ISG20, DSE, ICAM3, CEACAM4, GMFG, PYGL, TMED9, TNFRSF1B, ACAP1, LOXL2, PFN1, LHFPL2, CALHM6, EMB, VMO1, IL21R, CLIC1, FCGR2C, MYL12A, FERMT3, SIRPB2, NAGA, FTL, NCF4, CPVL, P2RY6, IFNGR2, SPOCD1, MS4A4A, CLEC4A, PLAUR, IL10RA, ARPC2, C3, RAB27A, BCL3, OSTF1, SAA1, NFKBIZ, C2, CLEC2B, SH3BGRL3, CCL26, ARHGDIB, SIL1, METRNL, SLA, TMEM165, SLC39A14, RARRES1, ANG, ADORA3, LILRA5, TLR2, PECAM1, CD4, GNA15, COL3A1, IL15RA, S100A4, CYP2S1, NAMPT, FCGR1A, TNFRSF10C, NNMT, IGFBP4, CD7, SOAT1, OLFML2B, IL10RB, RNASET2, PTPN2, GPR65, CAST, MLKL, WAS, PLB1, TREML2, MILR1, CD53, SERPINB8, LY96, SAMSN1, CCRL2, SYNGR2, ACTA2, IRF1, KDELR3, LGALS1, LYZ, S100A9, CSTA, NCF2, CD300LB, TNFRSF1A, TGFB1, GBP2, DRAM1, NPC2, RBM47, CASP8, PI3, PLSCR1, ARHGAP29, SLC11A1, SQOR, TBXAS1, HSD3B7, TAGLN2, ADGRE1, ACTB, PLEKHO2, CCL2, ALOX5AP, EDEM2, TRIM21, PLIN2, SOD2, CHI3L1, CLDN7, SLPI, S100A6, ACP3, LIF, PCOLCE, HHEX, AIF1, SLAMF8, CFD, RGS18, IL10, RAB43, ARL11, PLOD2, TRIM38, ANXA2, LILRA6, CDCP1, NEU1, IL32, IER3, CASP5, WIPI1, TRADD, MPZL2, ITGB2, CFB, MBD2, SHC1, CD163, LYN, RHOH, VAV1, SEC24D, STAB1, FCGR3A, SLC25A19, ADGRE2, PDCD1LG2, CD33, LPXN, MARCO, CTSS, TWF2, GLRX, SUSD6, MNDA, PDIA5, LAIR1, GPR132, SERPINE1, TIMP1, CCL13, PIK3AP1, PDE6G, FUCA1, RNASE2, FPR2, TNFAIP3, HSPA6, MR1, TREM1, PDPN, SRPX2, PTPN22, VASP, RHOG, CXCL3, RNASE3, HEXB, JAML, SMIM3, OSCAR, TOR4A, RAC2, RAP2B, SLC39A1, GRN, IL15, LUM, SERPINB1, GPR183, CEBPB, KCNE3, ADAP2, VIM, CYTH4, HK3, SIGLEC7, TEC, CEBPD, TMEM150B, THBD, CD300E, CD44, UPP1, UBD, TYROBP, CTSC, SERPINA1, ARHGAP9, FPR3, CEACAM21, ITGB1, VNN2, MAPK13, TYMP, TCIM, FAS, MVP, IL6, NOD2, CLDN23, RIPK3, IL1R2, ADPGK, TDO2, C1QB, PTPN6, KYNU, ANPEP, A2M, STC1, CCR5, CXCL8, GPBAR1, STXBP2, CCL8, SUMF1, THEMIS2, P4HB, MMP7, PPP1R3B, SOCS3, TLR1, IKBIP, MSR1, ZNRF2, POLD4, RRAS, ALDH3B1, FPR1, IL1R1, LRG1, RELB, MCEMP1, TLR8, CD86, CYP19A1, PLA2G2A, CD74, FBP1, TNFAIP8, BCL10, TGFBI, THBS1, APOBEC3C, PTPN7, STING1, SERTAD1, TUBA1C, ITGA5, IFI16, ACTR3, CFI, ENG, MAFB, GLIPR1, CLCF1, MFSD1, KCNQ1, YBX3, CD300C, IL2RA, FXYD5, GIMAP6, ZNF267, BDKRB2, BATF, CYTIP, SECTM1
Column: 41419_2025_7915_MOESM2_ESM.xlsx-Table_S8-Unnamed_1

Genes (747): SRPX2, ITGA3, MAN2B1, FLNA, TMEM35B, PODNL1, CALU, MVP, IL21R, TNFAIP3, SLC15A3, IKBIP, RILPL2, IL4I1, NCF2, MYH9, CD40, WIPI1, MS4A6A, IRAK2, TNFRSF14, EDEM1, SLC16A3, GPR160, NRP2, ERO1A, CXCL6, FXYD5, TWF2, AGPAT2, DUSP1, FAM20C, P4HA1, MCUB, AKR1B10, BCL3, UGCG, PDIA3, TNFAIP8, MPEG1, ALDH3B1, CD53, PTPN7, S100A4, GPX8, TNFRSF10D, SYK, LTBR, PARVB, SBNO2, SEC24D, SLC50A1, CLDN7, APEX2, MXD1, RDH10, PLAUR, SCIMP, DCUN1D3, PPP1R18, SPPL2A, SLC30A7, THEMIS2, FCER1G, EHBP1L1, GPR132, VAV1, B4GALT1, NAMPT, CTSZ, RAB27A, CXCR4, TNC, CHI3L2, CR1, CD2AP, NTAN1, CPD, ARF6, LCP2, IKBKE, IFITM3, VASP, NFE2L2, KLF6, IL13RA1, NAGA, EMB, GBE1, CTSL, ITPRIPL2, C1QC, PRRX1, ANXA2, MYO1G, FURIN, SPP1, NNMT, ARHGAP9, MYADM, DCBLD2, CHSY1, HSD3B7, SQSTM1, TPP1, MYBPH, PPP1R15A, S100A8, CMTM7, C5AR1, RAP1B, NEU1, EFEMP1, SLC26A2, CDKN1A, C1RL, ZNF267, MSR1, SRPRA, FCGBP, FGR, ARHGAP29, BCL10, LY75, MR1, PRSS23, CAVIN1, IL10RA, S100A9, CD69, MANF, LOXL2, RAB38, SLC7A7, PDCD1LG2, SHC1, FES, HEXA, CYTH4, WWTR1, IL1R1, DSE, PIK3AP1, PIM1, ATF3, OSMR, TNFRSF12A, HSPA5, FAS, MYO1F, ADAMTS1, CLEC5A, SERPINB1, FAM114A1, PLP2, COL1A2, BCL2A1, APOBR, OSTC, CEBPB, VSIG4, ISG20, HCST, TMEM43, NFKB1, KMO, CTSS, ARPC2, C1R, ARHGDIB, PRR13, IL2RB, ST3GAL1, VIM, LRG1, SH2D2A, MMP7, DNAJC3, TMEM150B, CP, FKBP11, SPI1, STAT5A, EMP1, TNFRSF1B, AIF1, FCGR3A, DOK2, HCK, CXCL1, ITPRIP, TLR1, SDC1, GLB1, SIGLEC7, MAP3K8, HCLS1, LMAN1, RHOH, CALHM5, SERPINB8, FCGR2B, SURF4, IL7R, FLVCR2, RUNX1, CREG1, CD248, RUNX2, LHFPL2, BACE2, SERPINB9, CARD16, DAPP1, BET1L, MYC, CAV1, TCIM, TNFSF15, SAA1, IL1B, LCP1, ALPK1, NABP1, ARPC1B, IRF1, RASSF3, CYP1B1, MXRA5, SLC25A19, CASP5, MYOF, HAVCR2, ITGA4, CD68, FERMT3, HEXB, RBM47, ALG2, GNA15, CSF2RB, CD14, CMTM6, CTSD, DOK3, PLAU, CD1D, GADD45B, ACTA2, CD300LB, NCKAP1L, FBXO32, CSF1, SERPING1, WAS, SLC39A1, COL8A1, DRAM1, NCF4, RER1, CTSA, YBX3, APOL1, CD4, CMKLR1, GBP2, SQOR, SPHK1, SAMSN1, TGM2, TIMP1, ARID3A, KLF10, TMBIM1, COL3A1, EVA1A, ADAM8, STRA6, TRIM38, TIFA, IQGAP1, SERPINE1, CLEC2B, STAT3, LY96, SAA2, LUM, PRDM1, ANKRD1, POLD4, BTG1, GPR65, NIBAN2, COL5A2, BST1, G0S2, ALOX5, STXBP2, VAMP8, FUCA1, ZBTB7B, SNAI1, CD151, CCR2, CARD6, COL6A2, RHOG, GPR84, RBPMS, CHI3L1, LRRC25, MANBA, SSR3, SLC66A3, TNFAIP2, ICAM3, FPR2, SLFN5, BATF, PLIN2, SUMF1, ARL11, LIMS1, GRN, GLMP, BDKRB2, SOCS3, NFAM1, PLEK2, CTSB, ITGAM, RGS2, ARSJ, STK40, COXFA4L3, TSPAN4, RASSF5, C16orf54, GMIP, GBA1, HK3, TFEC, DENND2D, LILRA6, GBP1, TBXAS1, KCTD9, TGFBR2, IL2RA, SLC2A5, PTGER4, TNFRSF10C, OSCAR, LAPTM5, SLC39A14, TNFSF8, ELL2, ADGRE2, EIF4A1, SOD2, B2M, APOBEC3G, RRAS, FSTL3, ELK3, VMP1, NFKBIZ, RAC2, EMP3, MYL9, CFH, GBGT1, CYTIP, PTGS2, SPINT1, JAK3, RND3, MMP19, FCGR2C, OLFML2B, EOGT, C11orf24, CXCL16, RAB42, VCL, ADAP2, TDO2, LAIR1, RNF149, ADPRH, CHPF2, TGFBI, CXCL8, SP100, RNASE6, FCGR2A, ECE1, PLB1, RARRES1, GLRX, SLC25A43, TPD52L2, BNIP2, GEM, FPR1, CTBS, DPYD, SERTAD1, PDK3, LPP, VNN2, PTPN22, GNS, STX11, FNDC3B, MMP1, SUSD2, IBSP, NLRC4, NCF1, RIPK2, TRPV4, TXNDC5, CEBPD, NPC2, SAT1, C1orf162, CCN2, COL5A1, ZFP36, AQP9, ADGRE1, ITGB1, S100A11, RBMS1, EMILIN1, ABCC3, TNFRSF10B, PTPN12, IRAK1, CDCP1, IL2RG, CDV3, JCHAIN, RNASE2, ADPGK, PTPN1, SLC49A3, PLEK, PTPRC, PFN1, BAK1, PLK3, CCRL2, TYMP, ALOX5AP, SLC39A8, PLBD1, CACNA2D4, IFI30, RGS19, SLC43A3, MCEMP1, EHD4, FOSL1, UBD, JUNB, CALHM2, CATSPER1, RELT, CAP1, PNP, TES, CTSC, GBP5, SLC11A1, CFLAR, CASP4, PLEKHO2, LACTB, TLR2, FTH1, C1QB, LYZ, SOAT1, TEC, COL6A3, CSTA, ERP44, THBD, TNFRSF1A, PLA2G15, CCL8, RCN3, RNF144B, SH3GLB1, TASL, RNF135, CCL26, APOBEC3C, HBEGF, CD300E, HSP90B1, MMP14, STING1, MOB1A, ATOSB, SERPINA1, MAP2K3, MAFF, COL12A1, CCL2, SHISA5, MMP11, C1QA, FFAR3, SH3BGRL3, CXCL2, CISH, KYNU, GPR183, CYBB, CD300A, FPR3, ADAM9, IL6R, MYD88, CD163, IGFBP7, EHD2, SIRPB2, PTAFR, PLSCR1, MPZL2, ITGB2, OR2I1, PRF1, EDEM2, LGMN, CAPZA1, KCTD10, WIPF1, TAGLN, CD86, HLX, DERL2, FBP1, CD44, SASH3, MSN, HMOX1, NFKB2, LTBP2, CPVL, COL1A1, LOX, TNFRSF10A, MYL12A, GCNT1, SLC10A3, STEAP3, PTX3, ITGA5, ACP3, VASN, TICAM1, TMEM106A, TMED9, TCIRG1, IER3, ANXA1, TICAM2, MNDA, LIF, ISY1-RAB43, OSM, CSTB, CXCL3, IL1A, ANGPTL4, GPRIN3, ENG, LILRB2, CCR1, MGAT1, RGS16, ST14, METRNL, SECTM1, CLCF1, TREM1, SRGN, RAB32, CNN2, SPOCD1, PROS1, JAML, MAFB, ZC3H12A, PDPN, SIGLEC9, CLIC1, NOD1, P2RX4, CFI, PYGL, CLDN23, PPP1R3B, TRIM21, CASP1, F13A1, PLOD1, SLPI, SAMHD1, SLAMF8, RELB, VAMP5, SPAG4, GPSM3, FRRS1, CLIC4, CD274, FCAR, SERTAD3, PDIA5, RUNX3, MARCO, FTL, TUBA1C, MAPK13, KDELR3, FOSL2, LILRB3, GAPT, UPP1, CD93, PLXND1, IL10RB, TOR4A, IL10, GPNMB, CALHM6, HSPA6, IGFBP4, ADAMTS14, PIK3R5, CCR5, IFNGR2, SH2B3, NUAK2, SLC6A6, IL1RN, PI3, MCL1, ANPEP, CD33, GLIPR1, PROCR, SRF, TNIP1, TGFB1, CLEC7A, PTPN2, FAM20A, GALNT5, DAB2, BHLHE40, CRTAP, SUSD6, LILRA5, FBLIM1, KCNK6, ST8SIA4, VDR, DNAJB1, SDC2, TNFSF14, NRP1, MEDAG, FN1, SNX20, CASP8, ELF4, TMEM109, SERPINH1, CCN1, LPXN, STC1, ARF4, PELO, CCL20, BIRC3, XBP1, ICAM1, A2M, C1S, IL4R, ANO6, ITPR3, THBS1, CD300C, S100A10, GK, TRIB1, ATL3, ZNF217, MYO1C, RAB20, RCAN1, ACP2, MLKL, STAB1, TREML2, TRAM2, IL32, CA12, NOD2, HTRA3, MFSD1, ARHGAP30, NIBAN1, MAPKAPK2, SLC2A3, TRAM1, COLGALT1, CAST, SP140L, TEAD4, RAB43, MBD4, FILIP1L, CD59, MS4A7, GMFG, IL15RA, TYROBP, CCL5, ADAM12, LYN, IL6, MS4A4A, DOCK2, C2, SLFN12, IFITM2, CST7, SLA
Column: 41419_2025_7915_MOESM2_ESM.xlsx-Table_S8-Unnamed_2

Genes (277): LOXL2, LCP1, FPR1, CASP4, BACE2, RAC2, FPR3, P4HA3, BNC2, CFLAR, CNN2, SLC11A1, CTSZ, LYZ, VNN2, SLAMF7, MS4A6A, FNDC3B, NRP1, COL3A1, CD300C, SQOR, TREM1, CYTH4, JUNB, ABCC3, SERPINE1, HSD3B7, ADM, CHI3L2, VSIG4, FCGR2B, C5AR1, DOK2, F13A1, ADGRE2, PIK3AP1, STC1, TEAD4, LGALS3, CST7, HSPA6, CXCR6, SLAMF8, ATP6V0D2, FCGR2A, TIMP1, APOBEC3D, ADAP2, CD300A, HK3, ARPC1B, FPR2, CLDN23, MYOF, CCL2, BDKRB2, ITGA5, LCP2, CACNA2D4, BCL2A1, DENND2D, RAB20, PRF1, SRPX2, NFAM1, PRSS23, LILRA5, IL2RG, TNFRSF12A, COL1A2, THBS1, TNFSF15, CFI, NNMT, COL5A1, NOD2, IL10, FOSL2, IRF1, NUAK2, CP, CD93, CD44, PLA2G2A, S100A4, NIBAN2, MMP14, IL2RA, CD2, SERPINH1, NLRP12, SP100, CEBPB, SLC39A14, CCR2, RAB42, COL6A3, DOK3, DPYD, CASP1, OR2I1, PLAUR, IL4R, VMP1, LIF, SERPINA1, IL1R1, SLAMF1, RBM47, LCK, TPRG1, COL8A1, GBP1, CIITA, CHI3L1, FCGR3A, GPRC5A, PLBD1, TYMP, CXCR3, TNFSF14, FCGR2C, CXCL8, MMP19, S100A8, IL10RA, SIT1, IFI30, LRRN4CL, GPR84, GPR65, SIGLEC7, IL6, FN1, LILRA6, TMEM150B, LILRB3, TNFRSF1B, VASP, CD68, CD4, THBD, RUNX1, GDF15, TNFAIP3, S100A9, TNFAIP8, MSR1, ACP5, CSTA, C1R, SLC7A7, IBSP, ICAM1, ZC3H12A, NCF2, CSF1, IL4I1, BATF, CLCF1, CLEC12A, LAIR1, HMOX1, GCNT1, PLP2, S100A11, RELB, C1RL, CCR5, CYTIP, SPOCD1, PDCD1, SNX20, FOSL1, MMP1, PIM1, PTPN7, P2RY8, ACTA2, ADAM12, LY9, LRRC25, JAML, NFKBIZ, PLEK, PTX3, GBP5, PDCD1LG2, CCL20, IL1RN, SPINT1, OLFML2B, MPZL2, CTSB, KYNU, CDCP1, B4GALT1, CTSS, SECTM1, TES, NIBAN1, NAMPT, ITK, PTGER4, ADGRE1, FAM20A, ACP3, IL21R, CD14, TNFRSF1A, IL2RB, VIM, SASH3, APOL1, GBP2, MYO1G, PPP1R3B, CLIC1, MVP, STEAP3, BCL3, MMP7, PLK3, GPX8, ANXA2, HCK, ESM1, VDR, ST14, CCL8, ITGB2, SOD2, C1S, SIGLEC9, TAGLN, CLEC5A, SH2D2A, MS4A4A, SLC16A3, RDH10, GPR132, IL1R2, CD163, C2, SOCS3, LTBP2, CD300LB, PI3, TOR4A, LY96, STX11, FCGBP, PTPN22, IL7R, TRIM21, RHOH, GALNT5, ARHGAP30, TUBA1C, IL15RA, COL1A1, SAT1, ARL11, SAA2, CAVIN1, OSM, CD96, LILRB2, CD300E, MYBPH, CSF2RB, IDO1, PLAU, UBD, IL1B, TGFBI
Column: 41419_2025_7915_MOESM2_ESM.xlsx-Table_S8-Unnamed_3

Genes (163): SERPING1, ARHGAP18, APOBEC3G, RAB27A, ANG, SERPINA1, BIRC3, CD44, SLAMF8, LY96, CTSC, CEBPD, LAIR1, IQGAP1, FCER1G, C1S, SLC16A3, GBE1, SLC7A7, PLEK, CCR5, IFI30, SERPINE1, MNDA, PTX3, CCL20, GMFG, TCIM, IFI16, SLC2A3, CAV1, CTSB, ANXA2, FPR3, NPC2, RAC2, MMP19, ITGB2, FPR1, FCGR2A, IL13RA1, PRXL2C, NAMPT, PLOD2, NCF2, ANXA1, NMI, OLFML2B, GBP1, CD300A, CSTA, NFKBIZ, PTPRC, IL6, CHI3L1, MCFD2, S100A10, LAPTM5, CXCL10, FCGR2B, BACE2, KMO, LGALS1, FAM114A1, CCL8, C1QA, SFT2D2, SAMSN1, FAS, MSR1, HSPA6, GLA, GBP2, ALOX5AP, G0S2, CASP1, CD93, KYNU, CCL2, CYTIP, METRNL, RNASE6, CEBPB, ADGRE2, HCK, C1R, MS4A6A, AIF1, SECTM1, NOD2, IER3, GLB1, CFI, CXCL8, CLEC2B, MYOF, HEXB, RNASE2, MAFB, NNMT, CAST, PLAU, CD86, DPH3, PROS1, BCL2A1, FCGR3B, SLA, CAPG, P4HA2, RBMS1, COXFA4L3, IL1B, NCF4, S100A11, FCGBP, CCR1, CLIC1, PIK3AP1, PRSS23, PTGER4, MLKL, RNF149, GNA15, CD163, LOX, HMOX1, SAMD9, SIGLEC7, OSTF1, GLRX, MS4A4A, GLIPR1, SERPINB1, C5AR1, FCGR2C, KDELR3, ISG20, GPR183, PLP2, MR1, CTSL, S100A9, ATL3, C1QB, RRAS, HRH1, F13A1, LYN, ADAP2, FNDC3B, SMIM3, PLAUR, GPR65, ARPC1B, IBSP, IRF1, PSMB10, GPR84, CYBB, CTSS, S100A4, CD14
Column: 41419_2025_7915_MOESM2_ESM.xlsx-Table_S8-Unnamed_4

Genes (39): SLAMF8, TNFSF14, HAVCR2, SLAMF9, BTLA, CD80, CD48, PDCD1, CD40, LGALS9, PVR, VTCN1, TNFRSF9, CD28, ICOS, TNFRSF14, BTN2A2, CD27, CD274, CTLA4, CD276, PDCD1LG2, CD96, CD244, CRTAM, CD160, NECTIN2, CD86, TNFRSF21, HAVCR1, BTN3A1, BTN1A1, TIGIT, CD226, SLAMF7, SLAMF6, TNFRSF18, HHLA2, LY9
Column: 41419_2025_7915_MOESM2_ESM.xlsx-Table_S11-Table_S11_The_list_of_immune_checkpoints_employed_for_the_analysis_in_present_study

Paper: PMC12334699 (part 2 of 2)
